Paper: PMC11427428
Gene lists read by software from the paper's tables and supplementary files (Rummagene). Names were converted to human gene symbols, whatever the organism studied; row order is not kept.

Column: fonc-14-1415101.nxml-Table_2-Gene
Genes (29): RUNX1, ERCC6, NPM1, ZRSR2, DNMT3A, ASXL1, SETBP1, BLM, PRPF40B, U2AF2, U2AF1, JAK2, DDX41, SF3B1, TP53, CTC1, PALB2, EZH2, GATA2, ANKRD26, ERCC4, SF3A1, SRSF2, CBL, SBDS, ETV6, SRP72, TET2, SF1
